Paper: PMC13649475
Source: Rummagene, which extracts columns of genes from supplementary tables. Genes are given as human symbols even where the study used another organism, and not in the table's order.

Column: v1.xml-TABLE_1-Ligand
Genes (6): CXCL1, PPBP, CXCL2, CXCL8, CXCL6, CXCL3
